Gene lists read by software from the paper's tables and supplementary files (Rummagene). Names were converted to human gene symbols, whatever the organism studied; row order is not kept.

Genes (5): MSH2, CPS1, PAH, OTC, CHEK2
Column: gkn204.nxml--Gene_Amplicon_bp; gkn204.nxml--PCR_target_information; gkn204.nxml--Gene_Site
Caption: homozygous genotyping success ranged from 88.3–91.8% before calibration and improved to 99.2–100% after calibration (**Table 4**)  Homozygous genotyping accuracy before and after calibrationCPS1OTCMSH2PAHCHK2BX647987

Paper: PMC2425497
